Gene lists read by software from the paper's tables and supplementary files (Rummagene). Names were converted to human gene symbols, whatever the organism studied; row order is not kept.

Genes (7): ACE ACE2 AGT AGTR1 AGTR2 KNG1 REN
Column: v1.xml-Table_2-Gene

Paper: PMC2757102
